Source: Rummagene, which extracts columns of genes from supplementary tables. Genes are given as human symbols even where the study used another organism, and not in the table's order.

Genes (18): ALKBH1, ALKBH3, ALKBH5, APOBEC3G, DKC1, FTO, HNRNPC, IGF2BP1, IGF2BP3, METTL14, NSUN2, NSUN4, NSUN5, NSUN6, TET2, WTAP, YTHDF1, YTHDF2
Column: 41419_2024_Article_6479.nxml-Table_1-Gene_symbol

Genes (14): AURKB, BPTF, BRD9, CDK2, ENO3, GPR137, ITGB4, LDHA, P2RX6, PARP1, PTEN, S1PR3, SLC1A5, TRAF1
Column: 41419_2024_Article_6479.nxml-Table_1-Target_mRNA

Paper: PMC10951318
